Paper: PMC9428610
Source: Rummagene, which extracts columns of genes from supplementary tables. Genes are given as human symbols even where the study used another organism, and not in the table's order.

Column: Table_2.xlsx-Marker_genes_final-CD2
Caption: Click here for additional data file
Genes (22): ADGRG1 AFTPH APBA3 ARPC4 BLVRB CA8 CASP5 CD27 CD8A CORO7 DNAJB14 FOXP3 GZMK IFNG IL18RAP IL1R1 IL7R KLRG1 KNG1 MAN1C1 SELL TNFRSF4

Column: Table_2.xlsx-Marker_genes_final-CD3G
Caption: Click here for additional data file
Genes (21): AFAP1L2 AHSP APOC3 ATM ATP6V0E1 BMX C1QA CD160 CD2 CD4 CD8B CRTAM CYP4A11 DOLK IL18RAP IL2 IL4 NT5E PSORS1C2 RORC STAT5A

Column: Table_2.xlsx-Marker_genes_final-CD4
Caption: Click here for additional data file
Genes (22): ADCY8 ANXA3 BLNK BPI BTNL8 C1QB CCND2 CCR4 CCR5 CCR8 CD2 CD3G CD4 CERK DUSP4 GATA3 GMEB2 GMIP IFT38 IL2RB ITK MNAT1

Column: Table_2.xlsx-Marker_genes_final-GIMAP6
Caption: Click here for additional data file
Genes (23): C1QA CASP5 CCR7 CD28 CD38 CD4 CD5 CD8B CLCA4 CNOT1 CRTAM CSF1R FLT4 GSTA4 GZMH GZMM IL21 KIR2DL3 PRR5L SCN3A SLAMF1 SNRPN TRMT2B

Column: Table_2.xlsx-Marker_genes_final-GLG1
Caption: Click here for additional data file
Genes (23): AAK1 ACD ADSL C1QB CD8A CDK10 CLC CPA2 CTLA4 CXCR3 FKTN HLA-DPB1 HS3ST3B1 IL17RA ITK KERA KIR3DL2 LAX1 SGCA SLC25A44 STAT1 TBC1D31 TNFRSF10C

Column: Table_2.xlsx-Marker_genes_final-HMOX2
Caption: Click here for additional data file
Genes (20): CAMP CD4 CD8B CDKN2AIP CHST12 CXCR1 DKK3 DPP6 EIF2B2 FGL2 HLA-DQA1 ITGAM ITK KLRB1 KLRG1 NCR1 SLAMF1 TNFRSF9 TTN ZNF208

Column: Table_2.xlsx-Marker_genes_final-IL7R
Caption: Click here for additional data file
Genes (19): APBB2 CHIT1 CHST12 CTLA4 CXCR2 GPR171 GPR183 GZMA GZMB HSPB6 IL10RA KLRK1 LSM6 LTA LY9 NCR3 TCOF1 TFAP4 TREM1

Column: Table_2.xlsx-Marker_genes_final-ITK
Caption: Click here for additional data file
Genes (19): CCL4 CD8A CLEC5A COG4 CTLA4 FASLG FCGR3B GZMB IL21R IL2RA KLHL3 KNG1 MAP4K1 MEFV NAA16 NR1D1 PLCG1 PSMD4 TGFBR2

Column: Table_2.xlsx-Marker_genes_final-LIMD2
Caption: Click here for additional data file
Genes (19): CCR4 CD5 CD8B CLIP1 CTLA4 CX3CR1 FPR2 GNLY ICOS KCNA5 KLRK1 LAG3 LY9 MS4A1 RING1 SLAMF1 SPON2 ST8SIA1 WHRN

Column: Table_2.xlsx-Marker_genes_final-LY9
Caption: Click here for additional data file
Genes (18): CCR3 CSF1R CYLD DHX16 EOMES GGT1 GPR15 GZMH HSPA6 ITIH4 KCNC3 NCOR2 NKG7 NMUR1 SF1 SIT1 TC2N XCL1

Column: Table_2.xlsx-Marker_genes_final-NAA16
Caption: Click here for additional data file
Genes (16): C1QB CYBB DLEC1 EWSR1 FUT8 GALNT8 GIMAP4 HTR1B KCTD5 KLRB1 LTA MEFV PADI4 PRF1 PTGDR2 SIRPG

Column: Table_2.xlsx-Marker_genes_final-OBSCN
Caption: Click here for additional data file
Genes (17): CALY CD8B FGR GIMAP6 ITM2A LILRB4 NFATC3 PADI4 PURA PVRIG PYGM SGCA SMCP SYNGR3 TRIB2 TSPAN32 ZAP70

Column: Table_2.xlsx-Marker_genes_final-PACS1
Caption: Click here for additional data file
Genes (17): ARHGEF1 CA1 CD37 DVL1 GGA1 GPR171 GZMA LAG3 LMAN2L NKTR PLXDC1 S100A12 SIT1 STRN4 TACO1 TINF2 UBASH3A

Column: Table_2.xlsx-Marker_genes_final-PLCL1
Caption: Click here for additional data file
Genes (15): CD28 CD40LG CLEC10A EEF1D GRB2 GZMK MYO1E NFKB1 PRF1 PSG11 RPP38 TLR8 TRAF3 TREML2 ZMAT5

Column: Table_2.xlsx-Marker_genes_final-RPL14
Caption: Click here for additional data file
Genes (12): CRTAM CYBB HMOX2 IFNAR1 IL10RA LAX1 LRIG2 NDFIP2 PLD2 PPP1R2 SLC17A4 TRPM6

Column: Table_2.xlsx-Marker_genes_final-SNPH
Caption: Click here for additional data file
Genes (13): BLK CSF2RB CTSW GNLY IGSF6 IKZF3 IL7R PARK7 PPM1B PTCRA RRH SIGLEC5 TNFRSF4

Column: Table_2.xlsx-Marker_genes_final-TPP2
Caption: Click here for additional data file
Genes (14): ATG2B CDKN2AIP CREB5 CX3CR1 FBXW4 GPR171 IL17RA ITK KLRF1 LCP2 PDCD1 PTGIR SMR3B WNT16

Column: Table_2.xlsx-Marker_genes_final-TRAF1
Caption: Click here for additional data file
Genes (14): ALPL APBB1 CA14 CCR4 CD37 CYP4F3 GZMB KLRD1 LILRA2 LY9 PSTPIP1 SIGLEC1 SIRPG ZNF611

Column: Table_2.xlsx-Marker_genes_final-ZBTB40
Caption: Click here for additional data file
Genes (14): CD19 CLEC10A FXYD7 GZMH IL7R IPCEF1 KLRG1 LMTK1 MARCO NCK2 PTPN4 SLAMF8 SNX9 ZFYVE9

Column: Table_2.xlsx-Marker_genes_final-CD40LG
Caption: Click here for additional data file
Genes (12): CCDC87 CD247 CD8A CEACAM3 FOLR2 HRH4 KNG1 MAPKAPK5 MMP8 PLCG1 RALY SLC15A3

Column: Table_2.xlsx-Marker_genes_final-SEPT9
Caption: Click here for additional data file
Genes (11): CA1 CD40LG CSF2RB LIN28A LTBR MAN1C1 MORC2 MS4A6A SYT17 TAB2 TTN

Column: Table_2.xlsx-Marker_genes_final-Unnamed_22
Caption: Click here for additional data file
Genes (11): CD7 COL19A1 CSF3R MAP3K2 MOGAT2 MRFAP1L1 OTUD4 PRR5L TDP1 TRADD VAV2

Column: Table_2.xlsx-Marker_genes_final-Unnamed_23
Caption: Click here for additional data file
Genes (10): CA8 CD3E CX3CR1 FBXO38 GNG3 NUP214 PLCG1 PSME1 SYT17 TNKS2

Column: Table_2.xlsx-Marker_genes_final-Unnamed_24
Caption: Click here for additional data file
Genes (8): CALY GJB4 MAK OSBPL11 PLIN1 PSMC5 RENBP TPR

Column: Table_2.xlsx-Marker_genes_final-Unnamed_25
Caption: Click here for additional data file
Genes (7): ARID5B CRTAM KRT1 PAK2 RNF167 RTN3 SGCA

Column: Table_2.xlsx-Marker_genes_final-Unnamed_26
Caption: Click here for additional data file
Genes (7): CALY CD79A CYP4F3 SBF1 SERP1 TOP1 UBASH3A

Column: Table_2.xlsx-Marker_genes_final-Unnamed_27
Caption: Click here for additional data file
Genes (6): CD79B GATA3 NCK1 SF3B2 TBK1 UBXN2B

Column: Table_3.xlsx-WGCNA-Tag
Caption: Click here for additional data file
Genes (1089): A4GALT A4GNT AADAC AANAT ABCA3 ABCC3 ABCG1 ABCG5 ABHD2 ABITRAM ABR ACKR1 ACSBG1 ACTL8 ACTN1 ACTR3 ADA2 ADAM10 ADAM11 ADAM15 ADAM18 ADAM9 ADAMTS1 ADAP2 ADAR ADCY7 ADD2 ADGRE2 ADGRE5 ADGRL2 AFF2 AFP AGFG2 AHI1 AHR AHSP AIF1 AIPL1 AKAP9 AKR1C1 ALAS1 ALDH18A1 ALDOC ALLC ALPK3 AMBN AMHR2 AMMECR1 ANG ANKMY2 ANKRD10 ANKS1B AOC2 AP1S2 APCS APLNR APOB APOBEC3A APOBEC3B APOC1 APOD APOL3 APOL6 APOLD1 ARF4 ARHGAP17 ARHGAP26 ARHGAP45 ARHGEF1 ARHGEF15 ARHGEF16 ARHGEF38 ARL3 ARL4C ARPC1B ARPC5 ARRB2 ASAP1 ASAP2 ASB4 ASH1L ASIC4 ASPN ATF3 ATG9A ATP10B ATP13A1 ATP1B3 ATP6V1G1 ATP6V1G2 ATP8B2 AURKC AVPI1 AXIN1 AXL B4GALT5 B4GAT1 B9D1 BAG2 BAIAP2 BAZ1A BAZ2B BBS1 BCAS1 BCAT1 BCL2A1 BCL2L14 BEST2 BID BIRC5 BMAL2 BMP2 BPI BTBD7 BTG3 BTK C11orf71 C19orf73 C1QA C1QB C1orf105 C2 C22orf31 C2CD2 C3 C3AR1 C5AR1 CA14 CA6 CA9 CABP5 CACNA1E CACNA1I CALCOCO1 CALU CAMKK2 CAMTA2 CAPG CARF CASKIN2 CASP3 CATSPERG CAV2 CAV3 CBLC CBLIF CBR3 CBX6 CCDC69 CCDC7 CCDC91 CCL16 CCL21 CCL25 CCL4 CCNB1IP1 CCND1 CCNL1 CCR1 CCR2 CCR5 CCT4 CD14 CD163 CD180 CD36 CD37 CD44 CD48 CD52 CD53 CD58 CD68 CD74 CD84 CD86 CD93 CDC20 CDC42EP2 CDC42EP4 CDH11 CDH5 CDK2AP1 CDKL3 CDON CDR2L CEBPA CEBPD CELF2 CENPF CENPU CETN2 CFAP20 CFAP74 CFB CFH CFP CHAF1B CHD5 CHD9 CHI3L1 CHPF2 CHST1 CHST15 CHST5 CHST7 CIDEA CIDEC CIRBP CISH CITED2 CKB CLDN9 CLEC10A CLEC7A CLIC2 CLIC4 CLIP2 CLK4 CLN8 CMAS CMKLR1 CNIH3 CNP COA4 COBL COL15A1 COL1A1 COL1A2 COL3A1 COL4A1 COL4A2 COL6A1 COLGALT1 COLGALT2 COPB2 CORO1A CORO1C COTL1 COX8A CPA4 CPB2 CPVL CPZ CRB1 CREBZF CRYAB CRYZL1 CSE1L CSF1R CSNK1G2 CSPP1 CSTF2T CTIF CTPS1 CTSS CTSZ CUL4B CX3CR1 CXCL10 CYB5R2 CYBB CYFIP1 CYP20A1 CYP2A13 CYP2B6 CYP46A1 CYTH4 DAG1 DBP DCHS1 DCK DCLRE1C DDIT4 DDOST DDX24 DDX25 DDX56 DEGS1 DENND5A DERL1 DESI2 DHCR24 DHRS9 DHX8 DLEC1 DNAH17 DNAH7 DOCK2 DOCK6 DOK2 DOK4 DPF1 DPY19L1 DRAM1 DSE DSG3 DUSP1 DUSP22 DUT DYNC2H1 DYRK2 DYSF EBI3 ECE1 ECHDC2 ECT2 EDC4 EFCAB6 EFHD2 EFNB2 EGR1 EHBP1 EHBP1L1 EIF1B EIF2AK2 EIF4G2 ELF4 ELK3 EMILIN1 ENC1 ENDOU ENGASE EPB42 EPHB4 EPO ERCC2 ERG ESR1 ESRP1 ETS1 EVI2B EVL EXT1 EXTL3 F13A1 F3 FAAP100 FADS1 FADS2 FAM117A FAM162A FANCF FAP FBP2 FBXL2 FBXO17 FBXW2 FCER1G FCHSD2 FCN1 FERMT2 FEV FGF23 FGFR3 FGL2 FGR FHIT FHL3 FKBP6 FLNA FN1 FOCAD FOS FOSB FOXN3 FPR3 FRMPD1 FXYD1 FYB1 FZD8 G0S2 GABBR2 GABRR2 GAD2 GADD45B GALNT1 GALNT2 GAS7 GASK1B GATA6 GBP1 GCH1 GDF15 GGTLC1 GIMAP6 GIPR GIT2 GJA8 GLIPR1 GLRB GLTP GNA11 GNA12 GNA15 GNAI2 GNAZ GOLGA3 GOLGB1 GPC1 GPN2 GPR107 GPR12 GPR173 GPR19 GPRC5B GPSM2 GREB1L GRHPR GRIK5 GRIN2B GRM1 GSK3B GSTA4 GTF2A2 GTPBP8 HAAO HAND2 HAP1 HBG2 HCFC2 HCK HCLS1 HCN4 HDAC5 HDAC7 HDAC9 HDDC2 HEBP1 HEG1 HHLA1 HILPDA HK1 HK3 HNRNPDL HNRNPM HPCA HSD17B8 HSPA1A HSPA5 HSPB3 HSPB8 HTR4 HTRA1 HTT ICMT ID4 IDS IFI30 IFIH1 IFIT3 IFNAR1 IFRD1 IFT22 IFT25 IFT74 IGFBP5 IL10RA IL13 IL1B IL1R1 IL1RAPL1 IL25 IL27RA IL2RB IL2RG IL32 ING1 INHA INTS13 IP6K2 IQSEC1 IRAK1 IRF8 ISLR ITGA4 ITGA5 ITGAL ITGAX ITGB2 ITIH5 ITPKB ITPR3 JAG2 JCAD JMJD6 JPT2 JUN JUNB KALRN KANSL3 KAT8 KCNG1 KCNH4 KCNIP1 KCNJ12 KCNJ2 KCNN4 KDELR2 KDELR3 KEL KHNYN KIAA0513 KIF1C KIF20A KIF5A KIFC3 KIZ KLF3 KLF9 KLK5 KPNA2 KRCC1 KRT12 KRT6B KRT76 KYAT1 LAIR1 LAMA5 LAMC1 LAMP1 LAP3 LAPTM5 LASP1 LAT2 LBH LBR LCP1 LCT LETMD1 LGALS9 LHFPL2 LIAS LILRA2 LILRB1 LILRB2 LIMCH1 LIN28A LIPA LIPF LMBR1L LPAR6 LPP LRFN3 LRP3 LRRC23 LRRC32 LRRC36 LRRC59 LSP1 LTB LTBP1 LTF LUM LY86 LYN LYPD1 LYZ MAGI2 MAML1 MAN2B1 MAP3K1 MAP3K11 MAP3K6 MAP4K4 MAP7D1 MAPK1 MAPK10 MAPK8IP2 MAPRE3 MARCKS MATR3 MBIP MCHR1 MED22 MED28 MEF2A MEF2C METTL5 MFAP2 MFAP3 MFF MFNG MGAT1 MICAL1 MICALL1 MIOS MLLT11 MLPH MMP25 MMP26 MMP28 MMP7 MMRN2 MN1 MNAT1 MOGS MOK MON1B MPL MPP3 MPRIP MPZL1 MPZL2 MR1 MRAS MREG MS4A5 MS4A6A MSI1 MSN MT1F MT1G MT1M MT1X MT2A MT3 MT4 MTHFD2 MTNR1B MUC16 MVP MX1 MXI1 MXRA5 MYBPC3 MYD88 MYL3 MYL9 MYLK MYOF MYOZ1 MYOZ2 MYT1 NAB2 NABP2 NADK NAGK NAGPA NAXD NBEAL2 NCAN NCF2 NCKAP1L NCLN NCR1 NDN NDST1 NDUFC1 NDUFS4 NEB NEIL1 NET1 NETO2 NFKB1 NFKBIA NFKBIE NFS1 NGDN NGF NIBAN1 NID2 NKX2-1 NKX2-5 NMI NMNAT2 NMRK2 NOD2 NOL3 NOTCH1 NPAS3 NPPA NQO1 NR2E3 NR3C1 NR4A2 NRAS NREP NRIP2 NSF NT5E NUCB1 NUP188 NUPR1 NUSAP1 NXN OAS1 OAS3 OLR1 OR1D2 OR2H1 OR52A1 OR7A17 OR7A5 OSTM1 OTOR OTULINL P2RX7 P2RY2 PA2G4 PACSIN3 PAK4 PANK2 PAX6 PBX1 PCDH17 PCDHA9 PCDHB1 PCSK5 PDE2A PDE4B PDE6A PDGFD PDIA4 PDIA6 PDK4 PDS5A PER1 PGC PGK2 PGLYRP4 PHACTR2 PHF7 PHKA2 PHYHIP PID1 PIGG PIGZ PIK3R2 PIK3R3 PILRA PIMREG PINLYP PIP5K1C PITPNA PITPNM1 PLAC1 PLAUR PLEK PLEKHO2 PLK2 PLPP3 PLXNA2 PLXND1 PMEL PMFBP1 PML PMM1 PNLIP PNPLA2 PNPLA6 POLG POLR2D PPID PPM1F PPP1R10 PPP1R3C PPP2R2B PPP6R1 PRC1 PRDM12 PRDX6 PRKACG PRKCB PRKCH PRKD3 PRMT2IP PRSS16 PRSS23 PSD PSG11 PSG5 PSG9 PSMD11 PSMD2 PSME3 PSTPIP2 PTAFR PTEN PTGDS PTGS1 PTOV1 PTP4A3 PTPN6 PTPRC PTPRE PTPRK PTPRM PTPRT PTTG1 PTTG1IP QPCT QTRT2 RAB23 RAB28 RAB31 RABGGTB RAC2 RAI2 RALA RAP2A RARRES1 RASGRF1 RASIP1 RASL11B RASSF2 RAX RBBP6 RBFOX1 RBFOX2 RBM12 RBM12B RBM25 RBP4 RCAN2 RFX2 RFX5 RFX7 RGR RGS10 RGS19 RGS2 RGS5 RGS6 RHAG RHBDF2 RHO RIC3 RIN2 RIN3 RLBP1 RNASE4 RNASEH1 RND3 RNPEPL1 ROBO4 RPA3 RPS6KA3 RRAGB RRBP1 RSPH6A RSRC2 RTN1 RUFY1 RUNX3 RYR3 SAMHD1 SAMSN1 SASH3 SATB1 SCAPER SCARF1 SCML1 SCN10A SCN5A SCN8A SEC14L5 SEC24D SECISBP2 SECTM1 SEL1L3 SEMA3F SEMA6D SEPTIN9 SERPIND1 SERPINI2 SEZ6L SFT2D2 SFTPB SH2B3 SH3BGR SH3BGRL3 SH3BP2 SH3GLB1 SH3PXD2A SHC3 SIGLEC6 SIGLEC8 SKP1 SLC12A4 SLC14A2 SLC17A7 SLC1A4 SLC1A5 SLC22A14 SLC25A12 SLC25A28 SLC2A6 SLC2A8 SLC35G2 SLC6A16 SLC7A10 SLC8B1 SLIT1 SLIT3 SLTM SMAD7 SMCP SMG5 SNAI1 SNCAIP SNN SNRNP200 SNTA1 SNTB2 SOAT1 SOCS3 SOD2 SOX17 SOX4 SPAG16 SPAM1 SPCS3 SPDEF SPHK1 SPI1 SPINK5 SPINT2 SPRY2 SPTBN1 SQLE SRM SRPRB SRSF11 SSX3 ST3GAL2 ST6GAL1 ST8SIA4 STAB1 STAB2 STAT2 STAT6 STEAP1B STIMATE STK10 STK38L STOM STX6 STXBP1 STXBP5L SUMO4 SV2A SYK SYNE2 SYNGR2 SYT11 TAC3 TAOK3 TAP1 TBC1D12 TBC1D2 TBX3 TBX5 TBX6 TCAP TCEA2 TCEAL1 TCF3 TCP11 TELO2 TENT5A TES TF TFAP4 TFPI2 TGFB1 TGFBI TGFBR2 TGM2 TGM5 THBD THBS2 THBS4 THRA TIE1 TIGAR TIMM17B TK1 TKT TLE3 TLR1 TLR2 TLX1 TM6SF1 TMBIM1 TMED9 TMEM11 TMEM127 TMEM132A TMEM165 TMEM184B TMEM185B TMEM53 TNF TNFAIP1 TNFAIP2 TNFRSF1B TNFRSF21 TNFSF15 TNNC1 TNNI1 TNNT2 TNS1 TNS4 TOR4A TP53BP1 TP53I11 TPX2 TRAK1 TRAK2 TRAM1 TREM2 TRIB2 TRIL TRIM25 TRIM29 TRIOBP TRIP13 TRPC6 TSC22D1 TSC22D3 TSHB TSPAN14 TSR1 TULP2 TXNDC15 TXNIP TXNRD2 TYMP TYMS TYROBP UAP1 UBD UBFD1 UBN1 UBTF UCP2 UGGT1 UNC119 UNC13B UPK2 UQCR10 UQCRB USB1 USP29 USP32 VANGL1 VASH1 VAT1 VCAN VCP VEGFC VKORC1 VPS54 VSIG4 WAPL WDR1 WDR12 WIPF1 WNT5B WWC3 XDH XYLT2 YKT6 ZC3HAV1 ZCCHC10 ZCCHC24 ZDHHC4 ZDHHC6 ZDHHC7 ZEB1 ZFP2 ZFP36 ZIC3 ZMIZ1 ZMYND10 ZMYND8 ZNF10 ZNF197 ZNF211 ZNF274 ZNF34 ZNF573 ZNF629 ZNF701 ZP2 ZPBP ZSCAN18 ZYX

Column: Table_5.xlsx-1_Profile_13-id
Caption: Click here for additional data file
Genes (12): C3AR1 CD53 CTSS CYBB FCER1G HCK HCLS1 IFI30 IL10RA ITGB2 RAC2 TYROBP
